Source: Rummagene, which extracts columns of genes from supplementary tables. Genes are given as human symbols even where the study used another organism, and not in the table's order.

Genes (13): CLGN, CXCL14, ABCA12, CDH2, DUSP4, CXCL9, STEAP4, SLC18A2, CDSN, PCDH19, THBS4, ANPEP, NPY1R
Column: 10549_2025_Article_7693.nxml-Table_2-Gene_name

Paper: PMC12031974
